Gene lists read by software from the paper's tables and supplementary files (Rummagene). Names were converted to human gene symbols, whatever the organism studied; row order is not kept.

Genes (10): LHX6, HOXA10, ACOX2, CDCA7, DHCR24, ID4, EMP2, SCGB1D2, PSPH, ADGRL4
Column: DM2022-8787782.nxml--Genes
Caption: CYBB, STAT1, ATP2A1, MYH1, and MYLPF were screened out as hub genes (Figure 3(e)) (**Table 2**)  The hub genes associated with RYR1 mutation-associated myopathiesMYH2TPM1MYBPC2MYH3TNNT3FCGR3AEGFRCYBBSTAT1ATP2A1MYH1MYLPF

Genes (12): FCGR3A, MYH1, CYBB, MYBPC2, EGFR, TNNT3, MYL11, TPM1, MYH3, STAT1, ATP2A1, MYH2
Column: DM2022-8787782.nxml--Gene_symbol

Paper: PMC9187445
